Paper: PMC12090792
Source: Rummagene, which extracts columns of genes from supplementary tables. Genes are given as human symbols even where the study used another organism, and not in the table's order.

Column: jvi.02224-24.nxml-TABLE_4-Gene_target
Genes (6): ACBD3 GBF1 KTN1 SEC23IP SMARCA1 TFG

Column: jvi.02224-24-s0002.xlsx-A_NS4B-APEX-Unnamed_2; jvi.02224-24-s0002.xlsx-B_NS4B_infected-Unnamed_3
Genes (664): A2ML1 AAAS AARS1 AARS2 ABCD3 ACACA ACACB ACAT1 ACBD3 ACOT7 ACTB ACTG2 ACTN4 ADO ADRM1 AFG3L2 AGFG1 AIFM1 AIMP1 AKAP12 AKAP8L ALB ALDH18A1 ALDOA AMFR AMY1A ANKHD1 ANXA2 ANXA7 AP1G1 AP2B1 AP2M1 APRT ARF3 ARF4 ARFGAP2 ARG1 ARHGAP23 ARL6IP4 ASNS ATAD3B ATG9A ATL1 ATP1A2 ATP2A2 ATP5F1A ATP5F1C ATP5MC1 ATP6V0C ATP6V1H ATXN2L AUP1 AZGP1 BAZ1B BCAP31 BCR BLMH BOLA2 CAD CALML3 CALML5 CALR CAMK2G CAND1 CANX CASP14 CAST CAT CCAR2 CCDC138 CCDC47 CCT2 CCT3 CCT4 CCT5 CCT6A CCT8 CDC37 CDC42BPB CDK5RAP3 CDKAL1 CDSN CELF1 CENPV CFL1 CKAP2 CKAP4 CKB CLCC1 CLPB CLPS CLPX CLTC CNOT1 CNTNAP4 COPA COPG1 COPG2 CPD CSDE1 CSE1L CSK CSNK1A1 CSRP2 CSTA CTBP2 CTNNA1 CTPS1 CTSD CUL4B DARS1 DBN1 DCD DCPH1 DCTPP1 DDX17 DDX19B DDX20 DDX24 DDX39B DDX3X DDX46 DDX5 DDX6 DHCR7 DHX15 DHX9 DICER1 DMAC2 DRG1 DSC1 DSC3 DSG1 DSP DSTN DTHD1 DVL2 DYNC1H1 DYNC1I2 DYNLL1 EARS2 EDC4 EEA1 EEF1A1 EEF1D EEF1G EEF2 EFNB2 EIF2D EIF2S1 EIF2S2 EIF2S3 EIF3A EIF3B EIF3CL EIF3D EIF3F EIF3G EIF3H EIF3I EIF3L EIF4A1 EIF4A2 EIF4A3 EIF4B EIF4EBP1 EIF4G1 EIF4G2 EIF5AL1 ELAC2 ELAVL1 ELOVL5 EMD ENO1 ENO3 EPB41L2 EPPK1 EPRS1 EPS15 ERH ESYT1 ETF1 EXOC4 FABP5 FADS2 FAF2 FAM120A FASN FASTKD5 FBLL1 FHL1 FKBP4 FLG FLG2 FLNA FLNB FOXO1 FTSJ3 FUBP1 FUS G3BP1 G6PD GANAB GAPDH GART GCN1 GDI1 GDI2 GEMIN4 GFM1 GGCT GIGYF2 GK GLMN GLRX3 GLUD1 GMPS GNA12 GNAS GNL3 GPHN GPN1 GSDMA GSK3B GSN GTPBP6 H2BC21 H3-4 H4C1 HACD2 HACD3 HACL2 HBS1L HCFC1 HDHD5 HDLBP HEATR1 HECTD1 HLCS HLTF HM13 HNRNPA0 HNRNPA2B1 HNRNPAB HNRNPCL1 HNRNPDL HNRNPH1 HNRNPK HNRNPM HNRNPR HNRNPU HRNR HSD17B10 HSP90AA1 HSP90AB1 HSP90B1 HSPA1A HSPA8 HSPA9 HSPB1 HSPD1 IARS1 IDE IDH1 IDH2 IGF2BP1 IGF2BP3 IGHMBP2 IKBKG IPO5 IQGAP1 IRAK1 IRS4 ITPR2 JCHAIN JMY JUP KCMF1 KHSRP KIF1C KIF2C KIFBP KPNA3 KPRP KRT1 KRT10 KRT13 KRT14 KRT16 KRT17 KRT2 KRT23 KRT31 KRT33A KRT34 KRT36 KRT5 KRT6A KRT71 KRT75 KRT77 KRT78 KRT8 KRT80 KRT85 KRT86 KRT9 KTN1 LACRT LAGE3 LAMP2 LARP1 LARS1 LASP1 LBR LCN1 LDHA LEMD2 LGALS3 LGALS7 LIMA1 LMAN1 LMNA LONP1 LPCAT1 LPP LRRC59 LSM12 LSM14A LTF LYZ MACO1 MAP2K6 MAP4 MAP4K4 MARCKS MAT2A MATR3 MCCC1 MCCC2 MCM2 MCM3 MCM4 MCM6 MCM7 MCMBP MDN1 MFN2 MIA3 MID1 MKI67 MRPS27 MSH6 MSL1 MTHFD1 MTHFD1L MTMR1 MXRA7 MYH10 MYH14 MYH9 MYL6 MYLK3 MYO1B MYO6 NAMPT NCAPH NCBP2AS2 NCCRP1 NDUFA10 NECTIN2 NENF NKRF NMD3 NME1 NOC2L NONO NPM1 NSF NSUN2 NT5DC2 NUDC NUFIP2 NUP107 NUP153 NUP155 NUP160 NUP188 NUP205 NUP214 NUP88 NUP93 NUP98 NXF1 OAT OGT OSBP PAIP1 PAK4 PANK4 PARD3 PARP1 PC PCBP2 PCCA PCCB PCM1 PCMT1 PCNA PDCD11 PDCD5 PDCD6IP PDIA4 PDIA6 PDLIM5 PDS5A PELO PFKM PFKP PFN1 PGAM4 PGD PGK1 PGM3 PGRMC1 PHB1 PHB2 PHGDH PKM PKP2 PLCG1 PLEC POF1B POGZ POLR2H PPIAL4C PPL PPM1F PPP2CB PRB3 PRDX1 PRDX2 PRDX3 PRKAA1 PRKDC PRPF6 PRPF8 PRRC2A PSMA3 PSMB6 PSMC1 PSMC2 PSMC4 PSMC5 PSMD3 PSME1 PTBP1 PTPN1 PTPN23 PUM1 PYGL RAB10 RAB13 RAB18 RAB1A RAB21 RAB35 RAB5A RAB5C RAB7A RACK1 RAD50 RAN RANBP1 RANBP2 RANGAP1 RAP1B RARS1 RAVER1 RBM12B RBM14 RBM39 RBMX RCN1 RER1 RFC5 RIPK2 RNGTT RPL10 RPL11 RPL13 RPL13A RPL15 RPL17 RPL18 RPL18A RPL19 RPL22 RPL23 RPL24 RPL30 RPL32 RPL34 RPL5 RPL6 RPL7 RPL8 RPLP0 RPS11 RPS12 RPS15A RPS16 RPS18 RPS2 RPS25 RPS27L RPS28 RPS3 RPS3A RPS4Y1 RPS5 RPS6 RPS8 RPS9 RPSA RRBP1 RTN1 RTN3 RUFY1 S100A11 S100A14 S100A7 S100A8 S100A9 SAE1 SAFB2 SARS2 SBSN SCD SEC16A SEC23IP SEC24C SEC61A1 SERBP1 SERPINB12 SERPINB3 SERPINB4 SERPINH1 SF3B1 SFN SFXN1 SHTN1 SKIC2 SLC25A1 SLC25A13 SLC25A3 SLC25A5 SLC27A4 SLC35B2 SLC35E1 SLC35F6 SLK SMARCA1 SMARCA5 SMC1A SMC2 SMC3 SMC4 SND1 SNX2 SPAG9 SPNS1 SPTLC1 SRP68 SRP72 SRPRA SRPRB SRRT SRSF6 SSR3 SUMF1 SURF6 TACC1 TAF15 TAGLN2 TARDBP TARS1 TCP1 TFG TFRC TGM1 TGM3 TIMM29 TIMM50 TLN1 TMED10 TMED2 TMED9 TMEM11 TMEM165 TMEM263 TMEM33 TMF1 TMPO TMX1 TNPO1 TOMM20 TOP2A TOR1AIP1 TPI1 TPM4 TRAP1 TRIM28 TRIP6 TSFM TUBA3C TUBA4B TUBB2A TUBB4A TUFM TXLNA TXNRD1 UBA2 UBA52 UBAC2 UBAP2L UBE2J1 UBE2NL UBE4A UBR4 UNC45A UPF1 UQCRC2 UQCRFS1 URB2 USO1 USP9X VAPB VARS1 VCL VCP VDAC3 VIM VWA8 WDR62 WFS1 WWP2 XPNPEP3 XPO1 XPO5 XRCC6 XRN2 YARS2 YBX3 YIPF5 YTHDF2 YWHAQ YWHAZ ZC3HAV1 ZFYVE16 ZNF146 ZNF326 ZNF598 ZZEF1

Column: jvi.02224-24-s0002.xlsx-C_common_173_hits_in_A_B-Unnamed_3
Genes (172): ACBD3 AIMP1 AKAP12 AKAP8L AMFR ANXA7 AP2B1 AP2M1 ARF4 ARFGAP2 ARHGAP23 ASNS ATL1 ATP2A2 ATXN2L BAZ1B BCAP31 CAMK2G CANX CAST CCT8 CDC37 CDC42BPB CDK5RAP3 CDKAL1 CENPV CKB CLCC1 CNOT1 COPA CSDE1 DCTPP1 DRG1 DVL2 EDC4 EEF1D EFNB2 EIF2S2 EIF3A EIF3CL EIF3G EIF3H EIF3L EIF4B EIF4EBP1 EIF4G1 EIF5AL1 EMD EPRS1 EPS15 ESYT1 FADS2 FAF2 FASN FBLL1 FHL1 FKBP4 FLNA FLNB FOXO1 FUBP1 FUS G3BP1 GCN1 GIGYF2 GPHN HCFC1 HDLBP HECTD1 HM13 HNRNPR IARS1 IPO5 IRS4 ITPR2 JMY KTN1 LARP1 LARS1 LASP1 LBR LEMD2 LPCAT1 LPP LRRC59 LSM14A MACO1 MAP4 MAP4K4 MARCKS MIA3 MKI67 MXRA7 NECTIN2 NUDC NUFIP2 NUP155 NUP205 NUP88 NUP98 OSBP PAIP1 PAK4 PANK4 PDCD5 PFN1 PGD PLCG1 PPP2CB PRDX1 PRKAA1 PRPF8 PTPN1 PTPN23 RAB7A RANBP2 RANGAP1 RARS1 RPL17 RPL23 RPS3A RPS4Y1 RPS8 RPSA RRBP1 RTN1 RTN3 RUFY1 SCD SEC16A SEC23IP SEC24C SERBP1 SHTN1 SLC35E1 SMARCA1 SND1 SPAG9 SPTLC1 SRP68 SRP72 SRPRA SRPRB SSR3 TACC1 TAF15 TAGLN2 TARS1 TFG TLN1 TMF1 TMPO TMX1 TNPO1 TOR1AIP1 TRIP6 TXLNA TXNRD1 UBAP2L UBE2J1 VAPB VARS1 VCL VCP WDR62 WFS1 YBX3 YIPF5 ZC3HAV1 ZFYVE16 ZNF146 ZNF598

Column: jvi.02224-24-s0002.xlsx-D_hits_in_NS4B_infected_only-Unnamed_3
Genes (13): ARL6IP4 FTSJ3 GDI1 GDI2 H3-4 H4C1 HDHD5 KRT75 PRDX2 RPL24 RPL5 RPS6 ZZEF1

Column: jvi.02224-24-s0002.xlsx-F_ER-Golgi_Proteins_STRING-Unnamed_1
Genes (20): ACBD3 AP2M1 ARF4 ARFGAP2 BCAP31 COPA EPS15 MIA3 NECTIN2 RAB7A RTN3 SEC16A SEC23IP SEC24C TFG TMF1 VAPB VCP YIPF5 ZFYVE16
